Source: Rummagene, which extracts columns of genes from supplementary tables. Genes are given as human symbols even where the study used another organism, and not in the table's order.

Genes (50): MLH1 PIK3CA SLTM ATP7B MSH2 EGF SLC25A13 APC MET TNPO3 PMS1 TNFSF15 G6PC1 KRAS SPIB PTK2 IRF5 NOTCH2 TJP2 POU2AF1 TCF4 IL12A IGF2R MYC MST1 TP53 MLH3 SPRTN AXIN1 FAN1 EPCAM SLC37A4 IGF2 TGFBR2 UROD PMS2 MSH6 CASP8 IL12RB1 MMEL1 JAG1 PTGS2 HFE GPR35 CTNNB1 SERPINA1 PDGFRL ABCB11 FAH HMBS
Column: ZHENG_Table_S4.docx-0-Gene
Caption: Supplemental Material, ZHENG_Table_S4 - Comprehensive Bioinformatics Analysis of Key Methyltransferases and Demethylases for Histone Lysines in Hepatocellular Carcinoma  Click here for additional data file

Genes (10): SETDB1 KMT2B NSD3 RAD21 ASH1L EXT1 MYC SMYD3 KMT2C KDM5B
Column: ZHENG_Table_S3.docx-0-A
Caption: Supplemental Material, ZHENG_Table_S3 - Comprehensive Bioinformatics Analysis of Key Methyltransferases and Demethylases for Histone Lysines in Hepatocellular Carcinoma  Click here for additional data file

Genes (10): RAD21 KDM5B KMT2B MYC SMYD2 SMYD3 EXT1 CTNNB1 SETDB1 NDRG1
Column: ZHENG_Table_S3.docx-0-B

Genes (7): ALB CTNNB1 NDRG1 TP53 RAD21 MYC EXT1
Column: ZHENG_Table_S2.docx-0-Mutated_genes
Caption: Supplemental Material, ZHENG_Table_S2 - Comprehensive Bioinformatics Analysis of Key Methyltransferases and Demethylases for Histone Lysines in Hepatocellular Carcinoma  Click here for additional data file

Genes (22): SMYD3 SETD7 KDM5D NSD1 KMT2C KDM3A KDM4B KDM5A EZH2 KDM6B KDM5B SETD1A KDM3B SMYD2 EHMT2 KDM6A ASH1L SETDB1 KMT2E KDM7A NSD2 KMT2A
Column: ZHENG_Table_S1.docx-0-Table_S1_Significant_unique_analyses_of_the_mRNA_expression_of_22_methyltransferases_demethylases_between_liver_cancer_tissues_and_normal_liver_tissues_ONCOMINE_1
Caption: Supplemental Material, ZHENG_Table_S1 - Comprehensive Bioinformatics Analysis of Key Methyltransferases and Demethylases for Histone Lysines in Hepatocellular Carcinoma  Click here for additional data file

Paper: PMC7871294
